Paper: PMC9163413
Gene lists read by software from the paper's tables and supplementary files (Rummagene). Names were converted to human gene symbols, whatever the organism studied; row order is not kept.

Column: fcimb-12-892864.nxml--Target_Gene
Caption: PCR Master Mix was used for RT–qPCR of the obtained cDNA. The primers in **Table 1**  Primer sequences for RT-qPCRTNF-αIL-1βIL-4IL-5IL-6IFN-γTLR4MyD88TRAF6NF-κB p65GAPDH
Genes (6): GAPDH, IL4, IL5, IL6, TLR4, TRAF6
